Paper: PMC8155845
Source: Rummagene, which extracts columns of genes from supplementary tables. Genes are given as human symbols even where the study used another organism, and not in the table's order.

Column: ijms-22-05275.nxml--Target_Genes
Caption: or GILZ. GR and MR-specific target genes in renal principal cells are summarized in **Table 1**  MR and GR target genes in renal principal cellsαENAC subunitNa+, K+-ATPaseKS-WNK1PER1NDRG2SGK1GILZFKBP5
Genes (5): FKBP5, NDRG2, PER1, SGK1, TSC22D3
